Gene lists read by software from the paper's tables and supplementary files (Rummagene). Names were converted to human gene symbols, whatever the organism studied; row order is not kept.

Genes (53): ADA2, ANKRD24, ANKRD36, ANKS1B, BICC1, C7, CD209, CD68, CLEC1B, CLGN, COL4A3, CP, CYP2A7, DCXR, DNAH11, DNAH5, FBRSL1, FCN2, FDPS, G6PC1, GPX2, HMGCS1, IFI27, IGFBP7, INMT, KDM8, LINGO4, MBD3, MDM4, MGP, MS4A6A, MSR1, OAS2, ONECUT1, PAPLN, PDGFRA, PLIN5, PNPLA2, PZP, SAA1, SDF2L1, SDS, SFRP5, SLC16A11, SLC1A7, SLC7A8, SORT1, SOX9, SUSD4, SYT12, TMEM256, TRPV1, ZYX
Column: spectrum.00100-25-s0002.pdf-13-RHBG

Genes (53): AASS, ABHD18, AIG1, ATXN7L1, BAK1, BICRAL, C2CD5, C6orf47, CCDC196, COBLL1, DAXX, DCAF6, DISP1, EHD4, ELL2, EPDR1, FABP5, FAM227B, FRMD4B, FSTL3, HTRA1, HYAL3, IFI30, ITGA6, ITGBL1, KALRN, KCTD11, LOXL4, LRRC8E, MACO1, MEF2A, MEOX1, MET, MT1E, MVP, PCBP2, PHF23, PRC1, QSOX1, RALGPS1, RASL10B, RPL39, RRM2, SACK1G, SLAMF8, SLC25A37, SLC29A3, SLC35B2, SPIDR, TCF7L1, TRABD2B, TUBA1B, VIL1
Column: spectrum.00100-25-s0002.pdf-14-PACSIN3

Genes (53): ABCB4, ACER3, ADAM15, ADAMTSL2, APOBEC3B, ATP6V0D2, C9orf43, CAMK2D, CAPNS1, CDO1, CHI3L1, CNBP, DCN, EBPL, EFNB3, ESPNL, FBXO11, FXN, GOSR2, GPR88, HSD17B11, IL1RAP, INKA2, LMTK2, LRRC31, NUP62CL, OGA, P2RY2, PCNA, PDLIM5, PDS5A, PKM, PPFIA3, PRKRA, RGS7, SLC16A3, SLC19A1, SLC23A2, SORBS1, SPAG9, SULF2, TAF4, TAPT1, TBCEL, TFPI, TIMM17A, TMBIM1, TMEM140, TPPP2, TTC38, UBE2T, WNT4, ZNF544
Column: spectrum.00100-25-s0002.pdf-14-ABCC4

Genes (53): AADAT, ABCA6, ABCA9, ATP2B2, CA14, CARNMT1, CLDN23, DCDC1, ERBB2, EXOC1, FOXP1, FZD4, GGT5, GIPC1, GOLM1, GPR176, GTPBP10, H4C8, JAML, KCNC2, KDM4A, LAMB2, LBH, LGSN, MEAF6, MGAT2, MOCS1, MOXD1, MTMR4, MYBL2, MYO5B, NPM2, NTN4, PAQR4, PGK1, POU2F1, PPA1, PSMD1, PSMD14, PTBP2, RBMS2, RCL1, ROCK2, SEC61A2, SFRP4, SIM1, SLC13A5, STK17A, TOB1, VAT1, ZBED3, ZNF280D, ZNF407
Column: spectrum.00100-25-s0002.pdf-14-DPYSL2

Genes (53): ACOT7, AMY2B, ANXA5, AQP4, ATP6V1F, BUB1, CERCAM, COL5A3, CPNE6, CUL4B, DCSTAMP, DLGAP5, EGFLAM, ERICH3, ERICH5, EXPH5, FAAH2, FOXM1, HLA-A, KIFC1, MAFG, MAP4, MOCS2, MORC3, MT2A, MTA1, NOTUM, NPR3, NUDT1, NUDT19, PLA2G4C, PLOD3, PPIL1, PTTG1, RHBDF1, SEC61A1, SETDB2, SH3RF2, SIK2, SNX31, SOX5, SRPRB, SULT1E1, TLCD4, TLNRD1, TMEM220, TRAF7, TUBA1A, UBE3D, VMA21, ZNF121, ZNF546, ZNF684
Column: spectrum.00100-25-s0002.pdf-14-CHRNE

Genes (53): ADGRG6, ADH1C, ATG101, BRWD3, C11orf96, CASP1, CD48, CDCA2, CFHR5, COL6A3, DTYMK, EFEMP1, FASN, GLUD2, GOLIM4, HBB, HLA-B, HSPH1, HYOU1, IFI27L2, IL6R, ITPR2, KRT7, LAIR1, LYVE1, MAOA, METTL24, MIDEAS, NFIA, NIPAL2, NPIPA2, NR1I3, NUDT13, PDE11A, PKLR, PWWP2B, RGS5, RHOC, RPL14, SACK1A, SHISA9, SIGLEC1, SLC22A12, SLC27A4, SLK, STRN, TAF13, TLE1, TMX3, UFL1, WDR76, ZBTB33, ZNF132
Column: spectrum.00100-25-s0002.pdf-14-REELD1

Genes (53): ABCA13, ACAA2, ADH1B, ARMC12, BCHE, C1orf122, CCDC80, CECR2, CFP, CHRM3, CPEB4, CTSS, EGLN3, FCN1, GCNT4, GEM, GLS2, HS6ST1, IGF1R, IZUMO4, KCNJ2, KLF16, MAP1A, MATK, MLIP, MNDA, NDC80, NOTCH4, NPR1, NSDHL, OAS1, OGT, PFKFB1, PLAAT3, PLAG1, PLEKHO2, PMP2, POT1, PTGDS, PTK7, QSER1, SDC2, SERINC2, SERPINF2, SETD1B, SLC16A12, SLC1A1, SLC27A5, SNRK, STAB1, TRPM2, UGT2A3, VTN
Column: spectrum.00100-25-s0002.pdf-14-CBLN4

Genes (53): AKAP12, ANKRD18A, APBA1, AQP8, ARHGEF40, ATOH7, BACE2, CAPN3, CD4, CDH11, CLDN7, CLIC6, CSTA, CYP3A43, DDIT4, ERV3-1, FAM171A1, FAT4, FXYD6, GCK, GK, GPAM, GPR174, GREB1, GSTP1, H2AC6, ITGAV, KCNJ10, LGI1, MMP7, MMRN1, N4BP2, NAV3, NECTIN3, NEGR1, NFIC, P2RX3, PAK3, PHLDB3, PPP1R3C, PPT1, RAP2A, RFTN1, SEC11C, SNED1, SQLE, STEAP2, TBC1D10C, TFCP2L1, TRPM7, UGT2B10, WNT11, ZNHIT1
Column: spectrum.00100-25-s0002.pdf-14-HLA-DQA1

Genes (53): ALDOC, ASPG, ATP5F1D, CD163, CES1, CFAP74, CYFIP2, CYP17A1, DNASE1L3, DOP1B, EHD3, EHF, ELN, ELOVL6, ETNPPL, FADS1, FMO2, GSTM3, GSTM4, GSTT2B, IFI6, IFITM10, IL20RB, ITGAD, JUN, LAPTM5, LRP1B, MAB21L4, MRPL41, MS4A7, MT1H, NOMO3, NPNT, NR1D2, P2RY13, PKHD1L1, PLCH2, PLCXD3, PNPLA7, PPDPF, PYROXD2, REX1BD, RND2, SLC28A1, SLC29A4, SLC2A12, TAGLN, TM7SF2, TSKU, UGT2B17, VCAM1, ZBED6, ZNF385D
Column: spectrum.00100-25-s0002.pdf-14-MZB1

Genes (33): ADGRA3, ARHGEF4, ARSK, CA13, CCR5, CREBBP, DIPK2A, DLC1, EMILIN2, GAREM1, GAS6, GINS2, GRTP1, HDAC11, KCNMA1, LIN7C, MTMR10, NEURL1B, NHSL1, P4HA1, PLSCR4, PPP1R15B, PRXL2B, RPS6KA1, RUNDC3B, SERPINH1, SS18, STMN2, THBS2, TUBGCP3, TUT7, ZNF385B, ZNF507
Column: spectrum.00100-25-s0002.pdf-15-ICMT

Genes (33): ABAT, ACHE, BIRC3, C9orf72, CA12, CDCA5, CDON, CEP120, CHEK1, CITED2, CLPX, CLSPN, CRYM, CYB561A3, DNMT1, DOK7, DTL, EXO1, FAIM, FOXN4, GRIA3, LGALS4, PACSIN2, POGZ, R3HDM2, RET, SCN9A, SERTAD2, SLC43A3, SLC9A7, SPTBN4, TRIM24, WIPI1
Column: spectrum.00100-25-s0002.pdf-15-NFE2L2

Genes (33): ANXA6, AP5B1, AQP1, ASXL3, BKGD, BNIP3, C6, CROT, CYB561D2, EEF1A2, ELOVL5, FBXO6, GCFC2, GCH1, GM2A, GPHN, GPR137, HS3ST3A1, ITPKC, MCC, MCEE, MRPS30, MYL6, PKD2, RASGRP2, RETREG1, SPN, SYBU, TMEM138, TXNRD1, VCAN, ZNF638, ZNF710
Column: spectrum.00100-25-s0002.pdf-15-CDK4

Genes (33): ABCA8, ABCC9, ATP8A1, BANF1, C8B, CCND1, CENPM, CTBS, DGKE, EMILIN1, EML4, ENOSF1, EPB41L4B, EPHB2, FAM76B, FBN1, GDF2, GLRX5, HMGA1, MAMDC4, MBNL3, MED13, MVK, NIPAL1, ORMDL2, P3H2, PIK3IP1, RASEF, RPS6KA6, SPSB4, TIMD4, UGT1A6, ZFAND1
Column: spectrum.00100-25-s0002.pdf-15-CCDC85C

Genes (33): A1CF, ADD3, ANXA13, ARHGEF16, BRD1, CALR, CHST7, CYP4A11, ESF1, EZH2, FLNA, GPRC5A, GRAMD2B, GRAMD4, GSN, HAUS4, HMGCS2, JAKMIP2, KAT6A, LILRB5, LRRC32, MOV10L1, PGP, PLEKHA6, RAB42, RAD54B, RFX1, SLC2A14, SLC6A8, SP140, TMEM45B, USH2A, ZNF224
Column: spectrum.00100-25-s0002.pdf-15-ELMOD1

Genes (33): BCL2A1, BTG2, C5, CCDC88A, CCNA2, CD3D, COX5B, DOP1A, DPYSL3, EPSTI1, ETS2, HLA-DRB5, IRS1, MT1F, NDUFA2, NDUFC2, NID1, PDZK1IP1, RBBP9, RBL2, RNF125, RTP3, SLC17A3, SLC49A3, SLC51B, SLC7A5, SOX4, TOP6BL, TREH, TRIP6, USP34, VIM, ZNF511
Column: spectrum.00100-25-s0002.pdf-15-GLYCTK

Genes (33): ANKRD36C, APOLD1, BACH2, CAVIN1, CHIT1, CLCN7, CLDN10, CTSK, DPT, EFCAB12, ETFRF1, GCAT, IGSF23, ISG15, MICU3, MT1B, NDST3, PC, PLIN2, PREX2, RANBP17, RDH11, RNPEPL1, SAA4, SHANK3, SLC3A1, SNTG1, SPIC, TMEM200B, TMEM238, TUBA4A, UGT1A9, UTRN
Column: spectrum.00100-25-s0002.pdf-15-SULT1A1

Genes (32): A2M, ACSL4, ACSS2, ASCL1, CD84, CDH15, CHRD, CYP2A6, DDT, EVC, GSTA2, GSTM2, HEPACAM, HLA-DQA2, IGFALS, KCNB1, LSS, MEP1B, MLXIPL, MT1A, NCAM2, NPW, NR1D1, NYNRIN, S100A9, SCUBE1, SERTM2, SMOC2, TBL1Y, THBS1, TMC4, TNC
Column: spectrum.00100-25-s0002.pdf-15-SHBG

Genes (41): AAAS, AAMDC, AARS1, AASDHPPT, ABCA10, ABCA12, ABCA13, ABCA2, ABCA5, ABCB11, ABCB5, ABCB6, ABCB8, ABCC12, ABCC8, ABCD4, ABCE1, ABCF1, ABCF3, ABCG1, ABCG5, ABCG8, ABHD1, ABHD11, ABHD12B, ABHD13, ABHD14A, ABHD17A, ABHD17C, ABI1, ABL1, ABLIM1, ABRACL, ACAA1, ACAD10, ACADL, ACADS, ACADVL, ACAN, ACAP1, ACAP2
Column: spectrum.00100-25-s0002.pdf-25-Gene

Genes (45): DUSP1, DUSP15, DUSP4, DUSP5, DUSP7, DUT, DXO, DYM, DYNC1I1, DYNLT2, DYNLT3, DYRK4, DYSF, DZANK1, DZIP3, E2F1, E2F4, E4F1, EBAG9, EBF1, EBF2, EBF3, EBNA1BP2, ECH1, ECHDC1, ECHDC2, ECHS1, ECI1, EDC4, EDN1, EDN2, EDNRA, EDNRB, EEA1, EEF1A1, EEF1AKMT2, EEF1AKMT4, EEPD1, EFCAB5, EFCAB6, EFCAB8, EFHC1, EFHC2, EFNA1, EFNA3
Column: spectrum.00100-25-s0002.pdf-25-Gene_1

Genes (45): MIF, MIGA2, MIIP, MINAR1, MINDY2, MINK1, MIP, MKNK1, MLC1, MLEC, MLH3, MLLT6, MLPH, MLXIPL, MMADHC, MMEL1, MMGT1, MMP24, MMRN1, MMRN2, MMS22L, MND1, MNT, MOB1B, MOCS1, MOCS2, MOGS, MOK, MORF4L1, MORN4, MOSPD1, MOV10, MPG, MPHOSPH6, MPHOSPH8, MPPED1, MPRIP, MPZL1, MRC1, MREG, MRFAP1, MRFAP1L1, MRGPRF, MRM1, MROH1
Column: spectrum.00100-25-s0002.pdf-25-Gene_2

Genes (47): SERPINA10, SERPINA11, SERPINA12, SERPINA4, SERPINA9, SERPINB2, SERPINC1, SERPIND1, SERPINE1, SERPINE2, SERPINF2, SERPING1, SERTAD1, SERTAD3, SERTM1, SETBP1, SETD4, SETDB1, SETDB2, SF3A1, SF3A2, SF3B2, SFPQ, SFSWAP, SFXN5, SGCB, SGIP1, SGPP1, SGPP2, SGSM3, SGTA, SGTB, SH2D1A, SH3BGRL, SH3BGRL2, SH3BP1, SH3BP5L, SH3GL1, SH3GLB2, SH3PXD2A, SH3RF1, SH3RF2, SH3TC2, SH3YL1, SHANK1, SHARPIN, SHC2
Column: spectrum.00100-25-s0002.pdf-25-Gene_3

Genes (45): ACBD3, ACBD4, ACBD5, ACD, ACKR1, ACMSD, ACO1, ACO2, ACOT12, ACOT2, ACOT7, ACOT8, ACOXL, ACP2, ACP5, ACP6, ACSBG1, ACSBG2, ACSM2A, ACSS3, ACTN4, ACTR2, ACTR3C, ACVR2A, ACVRL1, ACY1, ACYP1, ACYP2, ADAM10, ADAM15, ADAM28, ADAM32, ADAMDEC1, ADAMTS14, ADAMTS19, ADAMTS20, ADAMTS3, ADAMTS6, ADAMTS7, ADAMTS8, ADAMTSL1, ADAMTSL2, ADAMTSL5, ADAT2, ADCK1
Column: spectrum.00100-25-s0002.pdf-26-ACAP3

Genes (42): EFNB1, EFR3A, EFS, EGF, EGR2, EGR3, EHD1, EHD3, EHHADH, EHMT1, EHMT2, EID1, EID2, EIF1, EIF1AX, EIF1AY, EIF1B, EIF2B4, EIF3A, EIF3B, EIF3C, EIF3J, EIF3L, EIF3M, EIF4A3, EIF4EBP1, EIF4G1, EIF4G3, EIF4H, EIF6, ELAC2, ELAVL2, ELF4, ELFN1, ELFN2, ELK3, ELMOD2, ELMOD3, ELOC, ELOVL7, EMC1, EMC2
Column: spectrum.00100-25-s0002.pdf-26-EFNA5

Genes (46): MROH7, MRPL12, MRPL13, MRPL14, MRPL2, MRPL24, MRPL37, MRPL38, MRPL40, MRPL42, MRPL43, MRPL45, MRPL9, MRPS10, MRPS16, MRPS18A, MRPS18B, MRPS18C, MRPS2, MRPS28, MRPS30, MRRF, MRTFB, MS4A6A, MS4A7, MSANTD1, MSANTD2, MSL1, MSL2, MSN, MSR1, MSRB1, MST1, MT1B, MTCH2, MTCP1, MTERF2, MTERF3, MTFR1L, MTG1, MTG2, MTHFD1, MTHFS, MTHFSD, MTMR6, MTPN
Column: spectrum.00100-25-s0002.pdf-26-MROH2B

Genes (48): SHE, SHISA9, SHKBP1, SHMT1, SHMT2, SHOC2, SHPK, SHROOM1, SI, SIAE, SIAH1, SIGLEC1, SIGLEC10, SIGLEC11, SIGLEC5, SIGLEC6, SIGLEC7, SINHCAF, SIRT1, SIRT5, SIRT6, SLAIN2, SLAMF7, SLC10A1, SLC11A1, SLC12A1, SLC12A5, SLC12A7, SLC12A9, SLC13A1, SLC13A5, SLC16A6, SLC17A4, SLC17A7, SLC1A3, SLC1A5, SLC1A6, SLC22A1, SLC22A14, SLC24A2, SLC25A14, SLC25A15, SLC25A18, SLC25A20, SLC25A21, SLC25A22, SLC25A25, SLC67A1
Column: spectrum.00100-25-s0002.pdf-26-SHC3

Genes (50): ADCY2, ADCY8, ADGB, ADGRA3, ADGRB1, ADGRB2, ADGRF1, ADGRG7, ADH1B, ADH6, ADK, ADM5, ADPGK, ADPRH, ADPRM, ADRA2A, ADSL, ADSS2, AEBP2, AFAP1L1, AFAP1L2, AFDN, AFF1, AFG3L2, AGAP3, AGAP4, AGBL1, AGBL2, AGBL5, AGER, AGGF1, AGK, AGMAT, AGMO, AGPAT4, AGRN, AGXT, AHI1, AHNAK2, AHR, AHSG, AIF1, AIFM1, AIFM2, AIP, AJM1, AK4, AK6, AKAP11, AKAP12
Column: spectrum.00100-25-s0002.pdf-27-ADCK5

Genes (47): EMC3, EMC7, EMC8, EMCN, EME1, EME2, EML5, ENDOG, ENG, ENO1, ENOSF1, ENOX2, ENPP5, ENSA, ENTPD3, ENTPD6, ENTPD8, ENY2, EP300, EPB41, EPB41L4A, EPB42, EPG5, EPHA10, EPHA3, EPHA5, EPHA6, EPHA7, EPHX1, EPN2, EPOR, EPS15, EPS15L1, EPS8L3, ERAS, ERC1, ERC2, ERCC6L2, ERCC8, EREG, ERF, ERGIC1, ERGIC2, ERH, ERICH1, ERICH5, ERLIN2
Column: spectrum.00100-25-s0002.pdf-27-EMC2

Genes (41): MTRF1L, MTUS1, MTX2, MUC16, MUC17, MUC19, MUC2, MUC4, MUC5AC, MUL1, MUSTN1, MUTYH, MVB12B, MVD, MXD3, MXI1, MXRA8, MYBBP1A, MYBPC3, MYBPH, MYCBPAP, MYCN, MYCT1, MYDGF, MYH10, MYH13, MYH15, MYH3, MYH4, MYH7B, MYL12B, MYL5, MYO15B, MYO18B, MYO19, MYO1H, MYO3A, MYO5A, MYO6, MYO9B, MYOM3
Column: spectrum.00100-25-s0002.pdf-27-MTRF1

Genes (45): SLC25A26, SLC25A27, SLC25A28, SLC25A29, SLC25A32, SLC25A36, SLC25A37, SLC25A39, SLC25A40, SLC25A41, SLC25A44, SLC25A46, SLC25A47, SLC25A5, SLC25A52, SLC26A11, SLC26A3, SLC26A7, SLC27A1, SLC28A1, SLC28A2, SLC29A2, SLC2A13, SLC2A2, SLC2A8, SLC30A7, SLC31A1, SLC35A3, SLC35B3, SLC35D1, SLC35F2, SLC35F4, SLC35F5, SLC35G2, SLC35H1, SLC36A1, SLC36A4, SLC37A2, SLC37A3, SLC38A10, SLC38A11, SLC38A6, SLC39A1, SLC39A3, SLC39A6
Column: spectrum.00100-25-s0002.pdf-27-SLC25A25

Genes (45): AKAP8L, AKNA, AKR1A1, AKR1D1, AKR7A2, AKR7A3, AKR7L, AKT2, AKTIP, ALCAM, ALDH16A1, ALDH1L2, ALDH3A1, ALDH4A1, ALDH7A1, ALDOB, ALG1, ALG10B, ALG11, ALG13, ALG3, ALG6, ALK, ALKBH2, ALKBH4, ALKBH5, ALKBH6, ALS2CL, ALX3, AMBP, AMBRA1, AMFR, AMH, AMIGO3, AMPD2, AMY2B, ANAPC1, ANAPC4, ANGPT4, ANGPTL6, ANKDD1A, ANKDD1B, ANKFN1, ANKHD1, ANKIB1
Column: spectrum.00100-25-s0002.pdf-28-AKAP13

Genes (47): CIMIP2B, ERMN, ERN2, ERO1A, ERP29, ERRFI1, ESD, ESR2, ESS2, ETFRF1, ETNK1, ETV5, EVA1A, EVI2A, EVI5, EVI5L, EVPL, EWSR1, EXOC3, EXOC4, EXOC8, EXOSC5, EXOSC8, EYA1, EYS, F13B, F2, F3, F8, FA2H, FAAP100, FAAP20, FAF1, FAH, FAHD1, FAHD2A, FAIM2, FAM110C, FAM111A, FAM117B, FAM131A, FAM13C, FAM161A, FAM163B, FAM168A, FAM174A, SIRAL2
Column: spectrum.00100-25-s0002.pdf-28-ERMARD

Genes (45): MYPN, MYRIP, MYT1L, MYZAP, MZB1, MZT1, N4BP2, N4BP2L1, N4BP2L2, N4BP3, NAA11, NAA20, NAA40, NAA60, NACAD, NADK2, NADSYN1, NAGLU, NAGPA, NALF1, NALF2, NANS, NAPRT, NAPSA, NASP, NAT14, NAT9, NATD1, NAV3, NAXD, NAXE, NBAS, NBPF15, NBPF26, NBPF3, NCAN, NCAPD3, NCAPG, NCAPH2, NCF1, NCF4, NCK1, NCK2, NCKAP1, NCKAP5L
Column: spectrum.00100-25-s0002.pdf-28-MYORG

Genes (46): SLC39A9, SLC3A2, SLC40A1, SLC41A2, SLC41A3, SLC43A2, SLC44A2, SLC46A3, SLC49A3, SLC49A4, SLC4A1, SLC4A2, SLC4A8, SLC52A2, SLC5A1, SLC5A4, SLC5A6, SLC5A7, SLC66A2, SLC66A3, SLC6A16, SLC6A2, SLC6A4, SLC6A9, SLC7A1, SLC7A11, SLC7A14, SLC7A6, SLC7A8, SLC9A2, SLC9A3, SLC9A5, SLC9A9, SLC9B2, SLC9C1, SLCO1C1, SLCO2A1, SLCO2B1, SLCO4A1, SLCO5A1, SLF1, SLFNL1, SLIT1, SMAD5, SMAD6, SMAP1
Column: spectrum.00100-25-s0002.pdf-28-SLC39A9

Genes (45): ANKMY1, ANKRA2, ANKRD10, ANKRD12, ANKRD18A, ANKRD18B, ANKRD20A1, ANKRD23, ANKRD24, ANKRD26, ANKRD30A, ANKRD30B, ANKRD33B, ANKRD36C, ANKRD37, ANKRD39, ANKRD45, ANKRD46, ANKRD49, ANKRD52, ANKRD55, ANKRD62, ANKRD65, ANKRD9, ANKS1A, ANKS6, ANKZF1, ANO10, ANO2, ANO4, ANO6, ANO9, ANTXRL, ANXA6, AOPEP, AP1AR, AP1M1, AP1M2, AP1S2, AP2A1, AP2A2, AP3B1, AP3B2, AP3D1, AP3M1
Column: spectrum.00100-25-s0002.pdf-29-ANKK1

Genes (44): FAM185A, FAM186A, FAM193B, FAM199X, FAM20A, FAM222B, FAM227A, FAM228B, FAM229B, FAM234A, FAM246C, FAM32A, FAM3B, FAM3D, FAM47E, FAM50A, FAM50B, FAM53B, FAM76A, FAM76B, FAM89A, FAM8A1, FAM90A1, FAM91A1, FAM9B, FANCA, FANCB, FANCL, FANK1, FARP1, FARP2, FASTK, FASTKD1, FAT2, FAT3, FAXC, FBLIM1, FBN3, FBXL12, FBXL14, FBXL16, MIMS2, SACK1G, TSLIG3C
Column: spectrum.00100-25-s0002.pdf-29-FAM177B

Genes (50): COXFA4L2, NCLN, NCOA3, NCOA4, NCOA7, NCOR2, NCS1, NCSTN, NDC80, NDEL1, NDFIP1, NDFIP2, NDOR1, NDST1, NDST3, NDUFA1, NDUFA12, NDUFA5, NDUFA9, NDUFAB1, NDUFAF3, NDUFAF6, NDUFAF7, NDUFB1, NDUFB5, NDUFB7, NDUFC1, NDUFS1, NDUFS2, NDUFS7, NDUFV1, NECAP2, NEIL1, NEK11, NEK3, NEK4, NEK5, NEK7, NELFB, NETO1, NETO2, NEU4, NEUROD6, NF2, NFATC2IP, NFATC4, NFE2L3, NFIL3, NFKBIA, NFKBID
Column: spectrum.00100-25-s0002.pdf-29-NCKIPSD

Genes (46): ERLN, SMARCC1, SMARCD2, SMC1B, SMC4, SMC6, SMCO2, SMG5, SMIM10, SMIM13, SMIM14, SMIM15, SMIM18, SMIM19, SMIM22, SMIM24, SMIM30, SMIM36, SMNDC1, SMO, SMPD3, SMPD4, SMPDL3A, SMTN, SMURF2, SMYD1, SNAI3, SNAP47, SNAP91, SNAPC2, SNAPC4, SNCAIP, SND1, SNORC, SNRNP48, SNRNP70, SNRPA, SNRPC, SNRPE, SNRPG, SNTG2, SNX13, SNX16, SNX21, SNX27, TZMP1
Column: spectrum.00100-25-s0002.pdf-29-SMARCA2

Genes (39): AP4B1, AP5B1, AP5Z1, APBA3, APBB3, APC2, APLNR, APLP1, APLP2, APOBEC2, APOBEC3A, APOE, APOF, APOL2, APOL6, APOO, APPBP2, APPL1, APRT, APTX, AQP7, ARAP1, ARCN1, ARFGAP1, ARFGEF1, ARFIP1, ARFIP2, ARFRP1, ARGLU1, ARHGAP22, ARHGAP27, ARHGAP32, ARHGAP33, ARHGAP35, ARHGAP4, ARHGAP45, ARHGDIA, ARHGDIB, ARHGEF15
Column: spectrum.00100-25-s0002.pdf-30-AP3S1

Genes (40): FBXL3, FBXL6, FBXO11, FBXO15, FBXO22, FBXO27, FBXO28, FBXO30, FBXO43, FBXO44, FBXW10, FBXW10B, FBXW11, FBXW5, FBXW7, FCGR2B, FCGRT, FCHO2, FCHSD1, FCN1, FCN2, FCN3, FCRL5, FDX2, FDXR, FECH, FEM1B, FER1L5, FER1L6, FERMT2, FEZ1, FGA, FGB, FGD2, FGD4, FGD5, FGF10, FGF13, FGF17, FGF2
Column: spectrum.00100-25-s0002.pdf-30-FBXL2

Genes (47): NFRKB, NGEF, NGFR, NHLRC2, NHP2, NICN1, NINJ1, NIPA2, NIPAL1, NIPSNAP1, NIPSNAP3B, NKAIN3, NKAP, NKIRAS2, NKPD1, NKRF, NKTR, NLGN1, NLGN2, NLGN4Y, NLN, NLRP1, NLRP2, NMD3, NME3, NME7, NME8, NME9, NMI, NMNAT1, NMNAT2, NMT2, NNT, NOB1, NOC2L, NOC4L, NOD1, NOL3, NOL4, NOL8, NOMO1, NOMO2, NOP10, NOP58, NOS1, NOS1AP, NOSIP
Column: spectrum.00100-25-s0002.pdf-30-NFKBIL1

Genes (49): SNX31, SNX6, SNX7, SOBP, SOCS4, SOCS5, SORCS1, SORCS2, SOX12, SOX15, SOX17, SOX9, SP1, SP140, SP140L, SPACA6, SPAG17, SPAG4, SPAG5, SPARCL1, SPART, SPAST, SPATA13, SPATA2L, SPATA6L, SPDYE12, SPDYE16, SPEF2, SPIDR, SPIN1, SPIN2A, SPINK5, SPINT1, SPNS1, SPON2, SPOPL, SPOUT1, SPPL2B, SPRED1, SPRING1, SPRYD4, SPSB1, SPSB3, SPSB4, SPTA1, SPTAN1, SPTB, SPTBN1, SPTLC2
Column: spectrum.00100-25-s0002.pdf-30-SNX3

Genes (46): ARHGEF18, ARHGEF2, ARHGEF25, ARHGEF26, ARHGEF38, ARHGEF9, ARID3B, ARID4A, ARID4B, ARIH2, ARL13B, ARL14, ARL15, ARL16, ARL17A, ARL17B, ARL2, ARL2BP, ARL5A, ARL6IP4, ARL8B, ARMC10, ARMC12, ARMC9, ARMCX4, ARMH1, ARNT, ARPC1A, ARPC5, ARPP19, ARPP21, ARRDC2, ARSA, ART3, ASAH2B, ASB14, ASB4, ASB6, ASCC2, ASCC3, ASGR1, ASIP, ASL, ASPA, ASPH, DCPH1
Column: spectrum.00100-25-s0002.pdf-31-ARHGEF17

Genes (45): FGFR1, FGFRL1, FGG, FGL2, FHIT, FIGNL2, FIS1, FIZ1, FKBP11, FKBP1A, FKBP8, FLG2, FLII, FLNC, FLRT1, FLT3LG, FLT4, FLVCR1, FMN2, FMNL1, FMNL2, FMO5, FMR1, FNBP1, FNBP4, FNDC3A, FNDC3B, FNIP1, FOLR2, FOS, FOSB, FOXN2, FOXN3, FOXO4, FOXP4, FRAT1, FRAT2, FREM1, FRK, FRMD4A, FRMD5, FRMPD2, FRMPD4, FRRS1L, FSD1
Column: spectrum.00100-25-s0002.pdf-31-FGF2

Genes (47): NOTCH1, NOTCH2NLB, NOTCH4, NOX4, NPAS1, NPC2, NPFF, NPFFR1, NPHP1, NPHP3, NPIPA2, NPIPB13, NPIPB7, NPLOC4, NPRL2, NPRL3, NPTX2, NPY1R, NQO2, NR0B2, NR1H2, NR1I2, NR2C1, NR2E3, NR2F1, NR2F2, NR4A1, NR5A2, NRAS, NRBF2, NRBP2, NRF1, NRP1, NRP2, NRROS, NRTN, NRXN1, NRXN3, NSMCE4A, NSMF, NSRP1, NSUN5, NSUN6, NSUN7, NT5C, NT5C1A, NT5C3A
Column: spectrum.00100-25-s0002.pdf-31-NOSTRIN

Genes (41): SPTSSB, SPX, SQOR, SRC, SRCAP, SREK1, SREK1IP1, SRL, SRMS, SRP14, SRP9, SRPRB, SRRD, SRRM3, SRRM4, SRSF11, SRSF2, SRSF4, SRSF5, SRSF6, SRSF7, SRSF9, SSBP1, SSBP2, SSBP4, SSH1, SSH2, SSH3, SSR3, SSTR1, SSUH2, ST13, ST14, ST18, ST3GAL1, ST3GAL3, ST6GAL1, ST8SIA1, ST8SIA2, ST8SIA5, STAB1
Column: spectrum.00100-25-s0002.pdf-31-SPTSSB

Genes (45): ASPRV1, ASPSCR1, ASS1, ASTN2, ASXL1, ASXL2, ASXL3, ATAD1, ATAD3A, ATAT1, ATF1, ATF2, ATF3, ATF4, ATG10, ATG16L1, ATG16L2, ATG2B, ATG4A, ATG9A, ATIC, ATN1, ATP10D, ATP11A, ATP13A2, ATP13A5, ATP2A2, ATP5F1A, ATP5F1B, ATP5F1C, ATP5MC3, ATP5MF, ATP5MJ, ATP5PB, ATP5PF, ATP6AP2, ATP6V0A1, ATP6V0C, ATP6V0D1, ATP6V0E2, ATP6V1A, ATP7B, ATP8A2, ATRN, ATXN1L
Column: spectrum.00100-25-s0002.pdf-32-ASPN

Genes (47): FTCD, FTO, FUNDC1, FURIN, FUS, FUT3, FUT9, FXYD1, FXYD5, FYB2, FZD5, FZR1, G2E3, G3BP2, GAA, GAB2, GABARAP, GABBR1, GABPA, GABPB1, GABPB2, GABRA2, GABRA4, GABRB2, GABRQ, GADD45B, GADD45G, GAK, GAL3ST2, GALE, GALK2, GALNT12, GALNT13, GALNT17, GALNT3, GALNT5, GALNT8, GALNT9, GALT, GANC, GAPDH, GARNL3, GAS6, GATA3, GATA4, GATAD1, GATD1
Column: spectrum.00100-25-s0002.pdf-32-FSTL4

Genes (42): CIMAP1B, NTN1, NTN3, NTN4, NTNG1, NTRK3, NTSR1, NUBP1, NUBP2, NUDCD2, NUDT13, NUDT15, NUDT22, NUDT4, NUDT6, NUMBL, NUP107, NUP205, NUP210L, NUP35, NUP42, NUP43, NUP85, NUS1, NUSAP1, NWD1, NXPE2, NXT2, NYAP2, OAZ1, OCIAD1, OCIAD2, OCLN, OCRL, ODAD1, ODAD2, ODAD4, ODF2L, ODR4, OFD1, OGDH, OGFOD2
Column: spectrum.00100-25-s0002.pdf-32-NTM

Genes (44): STAB2, STAC, STAC3, STAG2, STAM, STAM2, STARD3, STARD8, STARD9, STC1, STEAP1B, STIM1, STIM2, STK11, STK25, STK26, STK32A, STK32B, STK32C, STK36, STK38, STK39, STK40, STOML1, STRADA, STRC, STS, STT3A, STT3B, STUB1, STX10, STX16, STX17, STXBP2, STXBP4, STXBP5L, STYK1, STYX, SUDS3, SULT1C2, SULT1C4, SUMO1, SUMO2, SUMO3
Column: spectrum.00100-25-s0002.pdf-32-STAB1

Genes (43): AUP1, AURKB, AURKC, AVIL, AXDND1, AXL, B3GALT1, B3GALT2, B3GAT1, B3GAT3, B3GNT2, B4GAT1, BACH1, BAD, BAG4, BAHCC1, BAIAP2, BAIAP2L2, BAK1, BATF3, BAZ1B, BAZ2B, BBC3, BBS2, BBS9, BCAM, BCAR1, BCAS2, BCAS3, BCAS4, BCAT2, BCDIN3D, BCHE, BCKDHA, BCKDK, BCL10, BCL2L10, BCL2L12, BCL2L14, BCL6, BCLAF3, BCOR, QTGAL
Column: spectrum.00100-25-s0002.pdf-33-ATXN1L

Genes (50): GBP3, GBP6, GC, GCC2, GCGR, GCHFR, GCSH, GDF2, GDI1, GDI2, GDPD4, GET1, GET3, GFI1, GFM1, GFM2, GFOD2, GFPT2, GFRA1, GFRA2, GFUS, GGA1, GGA3, GGCT, GGCX, GGH, GGT1, GGTA1, GHR, GIGYF2, GIMAP2, GIPC1, GJA1, GJB1, GJB2, GJB5, GK, GKAP1, GLB1, GLB1L2, GLDN, GLG1, GLI2, GLI3, GLIS1, GLIS3, GLRX5, GLS2, GLUD1, GLUD2
Column: spectrum.00100-25-s0002.pdf-33-GATM

Genes (47): OGFR, OGFRL1, OGN, OIP5, OLFM2, OLFML2B, OPCML, OPLAH, OPN3, OPRD1, OPRM1, OPTN, OR51E1, OR56A1, OR6A2, ORAI1, ORAI3, ORC1, ORM1, ORMDL1, ORMDL3, OSBP, OSBPL8, OSCAR, OSGEP, OSGIN1, OSGIN2, OSMR, OSR1, OSTC, OSTF1, OSTM1, OTOG, OTUB1, OTUD1, OTUD5, OTUD6B, OTUD7B, OVCA2, OVCH1, OXLD1, OXSM, OXTR, P2RX4, P2RX5, P2RY1, P2RY12
Column: spectrum.00100-25-s0002.pdf-33-OGFOD3

Genes (44): SUN2, SUOX, SUPT3H, SUPT7L, SURF2, SURF4, SURF6, SUSD1, SUSD4, SUZ12, SV2B, SV2C, SVBP, SVIL, SVIP, SWSAP1, SWT1, SYCP1, SYF2, SYMPK, SYN2, SYNDIG1, SYNE2, SYNE4, SYPL1, SYT13, SYT14, SYT16, SYT6, SYT9, SYTL4, SZRD1, TAB1, TACC3, TACSTD2, TADA2A, TADA3, TAF10, TAF13, TAF1C, TAF1D, TAF6L, TAF9B, TAFAZZIN
Column: spectrum.00100-25-s0002.pdf-33-SUMO4

Genes (48): BDH1, BDH2, BDKRB2, BDNF, BEAN1, BECN1, BEND6, BEST4, BEX4, BHLHE41, BID, BIK, BIN1, BIRC3, BIRC6, BIVM, BLACAT1, BLVRA, BMI1, BMP10, BMP2, BMP2K, BMP3, BMP8A, BMPR2, BNC2, BNIP2, BNIP3, BNIP3L, BOC, BOD1L1, BOLA3, BOP1, BPGM, BPNT2, BRAT1, BRF1, BRI3, BRI3BP, BRK1, BROX, BRPF3, BRSK2, BSN, BSND, BTBD16, BTBD2, SAMTOR
Column: spectrum.00100-25-s0002.pdf-34-BCR

Genes (44): GM2A, GMCL1, GMEB2, GMPPB, GNA12, GNA13, GNAI2, GNAQ, GNAZ, GNB1, GNB1L, GNB3, GNB4, GNG11, GNG12, GNG2, GNG7, GNMT, GNPDA2, GNRHR, GNS, GOLGA4, GOLGA5, GOLGA6L4, GOLGA6L9, GOLGA8A, GOLGA8B, GOLGA8M, GOLGA8N, GOLGA8S, GOLIM4, GOLM2, GOLPH3L, GORASP1, GORASP2, GPAA1, GPALPP1, GPATCH4, GPBP1L1, GPC6, GPD1, GPD1L, GPER1, GPHA2
Column: spectrum.00100-25-s0002.pdf-34-GLYATL1

Genes (46): P4HB, PABIR2, PABIR3, PABPC1L, PABPC4L, PABPN1, PACRGL, PACS1, PACS2, PAF1, PAGE4, PAIP2, PAIP2B, PAK2, PALS1, PAM, PAN2, PAN3, PANK1, PANK4, PANX1, PAOX, PAPLN, PAPPA, PAPSS1, PAQR5, PARD3, PARD6G, PARG, PARK7, PARM1, PARP10, PARP14, PARP15, PARP3, PARP4, PARS2, PAXBP1, PAXIP1, PBDC1, PBLD, PBX1, PBX4, PCBP1, PCBP3, PCBP4
Column: spectrum.00100-25-s0002.pdf-34-P4HA1

Genes (43): FASTKD4, FYRD1, TANGO2, TANGO6, TAOK2, TAPBP, TAPBPL, TARBP1, TARS2, TAS2R20, TASOR, TASP1, TATDN1, TBC1D10B, TBC1D12, TBC1D14, TBC1D17, TBC1D19, TBC1D23, TBC1D3E, TBC1D8, TBC1D9, TBC1D9B, TBCB, TBCCD1, TBCD, TBCE, TBCK, TBL1X, TBL1XR1, TBL1Y, TBL3, TBX1, TBX19, TCEA2, TCEA3, TCEAL4, TCEAL8, TCERG1, TCF20, TCF25, TCIM, TCP10L
Column: spectrum.00100-25-s0002.pdf-34-TAL1

Genes (43): BTBD8, BTD, BTF3L4, BTG3, BTK, BTN2A1, BTNL9, C10orf105, C10orf67, C10orf90, C11orf71, C11orf91, C12orf56, C12orf60, C12orf75, C12orf76, C13orf46, C14orf39, C14orf93, C16orf86, C16orf96, C17orf113, C19orf18, C19orf25, C1D, C1QA, C1QB, C1QBP, C1QC, C1QTNF3, C1S, C1orf159, C1orf162, C1orf52, C1orf74, C2, C20orf203, C20orf96, DORIP1, EPCIP, HDIP1, LTAP1, RLIG1
Column: spectrum.00100-25-s0002.pdf-35-BTBD3

Genes (45): ACKR5, GPHA2, GPHRB, GPI, GPM6A, GPR108, GPR135, GPR137, GPR137C, GPR141, GPR160, GPR173, GPR179, GPR26, GPR34, GPR35, GPR37, GPR39, GPR63, GPR65, GPR68, GPRASP1, GPRC5C, GPRIN2, GPRIN3, GPS1, GPS2, GPT, GPX1, GRAP, GRB14, GRB2, GREP1, GRHL1, GRHL2, GRHPR, GRIA1, GRIA4, GRID2, GRIK1, GRIK2, GRIK3, GRIN2A, GRIN2B, GRIN3B
Column: spectrum.00100-25-s0002.pdf-35-GPHA2

Genes (48): PCCB, PCDH1, PCDH12, PCDH15, PCDHA10, PCDHA4, PCDHB16, PCDHB2, PCDHGB1, PCDHGB7, PCED1B, PCGF3, PCGF5, PCK2, PCMTD2, PCNP, PCNT, PCNX1, PCSK1N, PCSK5, PCSK7, PCSK9, PCYOX1, PCYOX1L, PCYT1B, PCYT2, PDCD11, PDCD4, PDE10A, PDE1C, PDE2A, PDE4C, PDE4D, PDE6A, PDE6B, PDE7A, PDE8A, PDE8B, PDE9A, PDF, PDGFC, PDHA1, PDIA4, PDIA6, PDK1, PDK2, PDPN, PDRG1
Column: spectrum.00100-25-s0002.pdf-35-PCCA

Genes (45): TDP2, TDRD10, TDRD12, TDRD3, TDRD6, TDRP, TEAD3, TECR, TECTB, TEDC1, TEK, TEKT3, TEKT5, TELO2, TENM1, TENM2, TENM4, TENT4A, TENT5C, TERB1, TERT, TES, TET3, TEX12, TEX2, TEX29, TEX30, TFCP2L1, TFEB, TFEC, TG, TGFA, TGFBR3, TGM2, TGOLN2, THAP11, THAP7, THBS3, THEM4, THEM5, THEM6, THEMIS, THEMIS2, THNSL1, THOC1
Column: spectrum.00100-25-s0002.pdf-35-TCTN3

Paper: PMC12211054 (part 2 of 5)
